Paper: PMC3623894 (part 1 of 2)
Gene lists read by software from the paper's tables and supplementary files (Rummagene). Names were converted to human gene symbols, whatever the organism studied; row order is not kept.

Column: 1471-2164-14-220-S9.xls-Probes_in_PRRSV_infection-B_Probes_significantly_involved_in_pig_response_to_PRRSV_infection_and_their_mapping_into_Iowa_Porcine_Assembly
Caption: total dataset corresponded to 31353 probes in 278 chips from 6 datasets. Of the 1**9**  Additional file 9: Table S7Significant probes in pig response to PRRSV infection. A. Significant probes in pig response to PRRSV infection and their corresponding p-values from Pointillist output, B. Probes significantly involved in pig response to PRRSV infection and their mapping into Iowa Porcine Assembly, C. Genes significantly involved in pig response to PRRSV infection and their mapping into Ingenuity pathways Analysis (IPA)  Click here for file
Genes (824): TMEM132A FMNL3 IL1A ATP5MC1 PGD PRNP COTL1 AIF1 CNOT7 PDHA1 PARP12 PSMC3 HADH FH PPP2R1B GPNMB SPI1 LASP1 TACC1 SEPHS2 NDUFA8 LRPAP1 NSUN2 TOB1 IL1B EIF4G1 TBCB ACADM COPB1 RRAGC LEPROT RABAC1 OSTF1 RPL10 EPB41L2 LAMP1 MRPL20 SAR1B INPP5F HPRT1 TMEM33 ATP6V1H NPC2 TXN UBE2D2 PGM1 RPS15 ATP5F1A TIMP2 FAU ALOX5AP CD86 PGK1 PSMC6 MYCBP2 SOD1 NTAN1 YWHAZ DLD UBE2I CYRIB NCOA7 MPC2 CORO1C RAB31 XPO1 ARHGAP30 SRSF2 PSMB10 UQCRB ACTR3 ZFAND5 XPOT HSP90B1 ARG1 SEC14L1 DBI IER5 BMP2K S100A9 LCP1 SLC30A9 ERH RBM47 GABARAP PUM2 SRSF11 FUCA1 AP3M1 LPGAT1 RAMP2 MGST1 AMBN RPL6 CD163 CD24 ANXA1 BCCIP EML4 ATP6V1D BNIP3L PDCD10 ITM2B TMBIM6 UBA1 STAG2 NOP53 LGALS1 CCL8 SRSF1 SGK1 CLTA ARPC3 RPL26L1 PRDX5 SH3BGRL3 LAPTM5 MKI67 CD47 RPS6 PITPNB SEC11A RNPS1 SERPINB1 MX1 PA2G4 CD164 PSMB8 EIF4H ADD3 OPTN CGGBP1 AKR1A1 CELF2 LAMTOR5 VASP SQOR SEC62 RAB8B ATOX1 RBM8A RAP2B RPL17 PSMA5 PSMA4 CXCR4 CALU AIMP1 ADGRL2 M6PR TYROBP OAS1 DAB2 RPS9 SCD CYBB PCBP2 PRKAR2A MAP2K1 RAB18 FOXN3 BLVRB TNFAIP3 SELENOF ATP6V1E1 HACD2 HIF1A HSBP1 PSMD2 PSMD14 SRSF10 ITGB2 TLR4 COX6C ATP2A2 FIS1 UBE2V1 BCL6 VMP1 SOD2 ERP29 IK EIF3M EIF3I WDR26 MAN1A1 C1QA ZFAND6 GLO1 NONO EPB41L3 WIPF1 UBE2V2 NDUFA13 RAN NOP58 RPS28 PRDX6 CXCL16 ATP5PF CHMP4B ERBIN ARCN1 YIPF5 JAK1 SNX9 CCNL1 TMCO1 TMED7 TKT TERF2IP LSM4 PRRC2C CDK6 TBC1D20 ACSL4 CNIH4 DNAJC8 RPS18 ENY2 MAP3K1 GNAI2 NACA COXFA4 HADHB ATP5MG CD53 SLC30A1 MTSS1 ZFP36 ZMYND8 MARCKS SNRPC EIF3CL LGALS9 CBFB RAB11A SEC61A1 RHOA ATF4 CEBPB RPL19 PSMC1 GNS ELOVL5 PRDX4 RWDD1 AP1B1 RBPJ RPL13A ACAA1 LAMP2 RPL12 CD9 SLC31A1 PLD3 EZR MRPS6 RPL10A EIF6 SLC71A2 RIOK3 PLXNC1 SLCO2B1 RPL29 RNF13 TRIAP1 GNB1 PSAP S100A11 NDUFB4 PSMC4 SELENOK NDUFB10 TBL1XR1 SH3GLB1 PPDPF COX7A2 BRI3 EIF3K CYTH1 SAMD9 UBE2Q1 ECI2 ABCA1 FMR1 PDCD2 TXNRD1 DYRK1A VAT1 MFSD1 MEA1 CCL5 EEF1G PIGC RPS24 CXCL2 RPS16 CD81 CAPN2 ROCK1 PSMD11 CUTA CSNK2B RNF149 SSB PNP PPP2CA PSMA6 MRFAP1 FLII HNRNPU CDC42 SELENOS ARPC5L PDIA3 PELI1 ATP5F1C MAT2B RBM39 CRIP1 SAT1 JAG1 NDUFB9 RPL7A HSPE1 TMEM50B PCMT1 CERS2 PSMD4 RHOB EEF1A1 PPP1CC XRN2 HEXB SLC11A1 FBXL5 ITM2C WTAP HNRNPF LIPA RPS3A CCL4 PHF5A SF3A3 PAFAH1B1 ISCU ENPP1 CCT7 RPL36AL TIAL1 DDX17 RAC1 CAT GLUD1 HP1BP3 DRAM1 MICOS13 PTBP3 GRPEL1 USP14 FTL ACLY EIF3F RPL14 MAP1LC3B IFIT3 IL2RG CYP1B1 SLC25A24 GLRX AGA ATXN10 IDH2 SLC2A3 PSMB2 CLK1 TPM4 SNW1 SNX2 ACTG1 RPL30 ECHS1 COPS5 LMAN2 SARAF LY96 PIAS1 PARK7 SMARCA4 TUBA1B TFRC GPX1 HNRNPD LYZ SDF4 KDELR2 AP2M1 CRTAP DPY30 NFIL3 HILPDA RPS12 HMGB1 TPT1 PLIN2 MAP7D1 NDUFS2 EIF2A RPS26 CCT8 NAXD SPCS1 CDIPT CYFIP1 FTH1 HNRNPK CHMP5 PPP2R2A PSMB1 TCIRG1 WBP1L OSBPL11 DNAJA1 DDOST ACSL1 CD74 ASXL2 TMT1A COX6B1 EPS8 BCLAF1 VSIG4 DNAJB1 MRC1 YWHAB PAN3 DHX36 SERF2 TET2 ENO1 MRPL42 UCHL3 UBE2E1 SDCBP DENND5A ATP6V1A RPS6KA1 MKNK2 HMOX1 RPS20 NDUFB8 TGFBR1 MACROH2A1 PSMD6 EPAS1 ATP5F1B COX7C ITGB1 GSPT1 ANXA7 DYNLT1 FBL HSPD1 RALA PANK3 PPM1B DUSP1 IFITM3 MCL1 AHNAK PRKAR1A ARL4A ESD NCF1 NFKBIA UTP6 HSP90AA1 POLR2I SSH2 S100A6 ANXA2 RPN2 CAPNS1 MSMB DEK JKAMP P4HA1 RPL11 HNRNPR RPL5 NR1H3 ATP5IF1 RNASEK PSMB6 PJA2 PPP2CB LARP1 IL18 ICAM1 EIF4A2 CSTB RACK1 COPS4 PRDX2 PDXK CNOT1 HSPA5 CCNG1 NDUFAB1 PLEKHF2 ERP44 RPL27 PCNA C3 COX4I1 SLC2A5 POR OSBPL9 CSF1R KRTCAP2 H3-3A EEF2 TUBB ROMO1 CTSH GSR METTL9 UBB GMFB RAP1B NPL PHYH APEX1 COX6A1 RPS3 NME1 LCP2 SUSD6 APP DYNLRB1 NCK1 PTPN12 CHMP2A IFI6 CTSB CCL3 IFNGR1 ARPC2 UGP2 DAD1 MRPS10 PKM GNG5 RPL23 STAT1 SRPRA CXCL8 NDFIP1 RBMS1 LGALS3 RER1 FYN P4HB SRSF6 TAB2 CCL2 EPCAM FNIP2 RPL3 NUCKS1 TMSB10 PSMB4 PIK3AP1 UBXN1 REPS1 COPS6 TSPO RPL35 MYL6 TLR2 UBA52 SH3BP5 BUB3 DYNC1LI2 PPP4R3B ANKRD13A EIF3E EIF4A3 ISG15 ZMYND11 IDE LAP3 FCGR3B CTSZ COPS9 HK3 RETSAT NOL7 CHPT1 PYGL PNPLA2 HNRNPH1 HSP90AB1 STAU1 HEXA ETFA TRAM1 VDAC1 FCER1G SRSF5 ATP6V1C1 RAP1A ATP5MF PSME1 HNRNPUL1 IRF1 HK1 TNIP1 ALCAM CCR1 UQCR10 PPIB DEGS1 SEC31A IFI30 YTHDF3 OAZ2 UGCG TRIB1 TIMM23 POLB STAT3 CDKN1A MSMO1 FZD4 ANXA4 EIF5 BRD4 RPL26 AK2 SEPTIN11 YBX1 PEDS1 NR2E1 RPSA PPP4R2 OLA1 GPX4 LRP10 MIF RPL35A RNF10 MANF MOSPD2 DDX6 RPS4X YWHAQ TPI1 ODC1 IGF2R PLTP NMT1 PAPOLA H2AZ1 PDIA6 PTGR1 AP3D1 DPM1 PFKFB3 UBR4 MORF4L1 ARPC1B GHITM C1QC SF3B1 GRB2 SYNGR2 CCNI RBM5 SERINC5 BZW1 TSPAN31 RNASE4 TMEM223 YY1 PTMA RPS7 BTG1 AOAH CDC42SE1 ATP5F1E RPL18 SLC1A5 ME2 CKB FABP5 KARS1 ALDH2 MAX NUDT21 SLC7A11 ZC3H11A FXYD5 UHMK1 HIGD2A TLN1 PTPN2 POLR2G RPL7 HNRNPAB CAPZA1 CLTC SELENOP MORC3 CS DRG1 UCP2 MTPN SNX6 PPARG EMG1 EIF2AK2 UBA2 RAB22A DNASE2 RNF114 PICALM PSMD1 ATP6V0B RBBP4 UPP1 PFDN4 CORO1A SAFB TOMM20 MAPRE1 RANBP2 CIB1 PABPC1 ARGLU1 LDHA CCPG1 LMNA TRIP12 NQO1 YTHDC1 PGRMC1 ATP1B1 PPP1CB GRN PON2 ACAT1 CTSD LDHB PABPN1 ANP32B GLB1 STK17A MAP4K4 NME2 PSME2 CDV3 WAPL SDHB FNDC3B NUFIP2 VCAM1 PARM1 SYK GNAS EIF1B ARRB2 HSPH1 ADM CFDP1 ARF6 MED13 CCDC47 GGA2 TOLLIP KMO TXNDC11 BLNK SUCLG1 PSMC5 NPTN HIPK3 LTA4H GAPDH GDI2 ATP6AP1 SPART CCT5 RPL22 EIF4B CSE1L DDX18 RPL32 EMP3 RPS10 RNF19A OGT PLOD3 AP3S1 SMPDL3A NDUFC1 SMAP2 SAP18 PPP1R12A APOE GOT2 FCN2 EIF3L KLHDC2 SDC2 GBE1 ARL6IP5 MGST3 C1QBP OAZ1 SLC25A6 TCF7L2 MDH1

Column: 1471-2164-14-220-S9.xls-Probes_in_PRRSV_infection-C_Genes_significantly_involved_in_pig_response_to_PRRSV_infection_and_their_mapping_into_Ingenuity_pathways_Analysis_IPA
Genes (1374): CYFIP1 SEC11A HNRNPD FIP1L1 PSMD11 DNALI1 IFI44 CTNNA1 ANP32B RPL10 ERO1A RPS9 AMBN AP2S1 LYZ SKAP2 GSTO1 FOXN3 DCTN3 DAB2 IER3IP1 PRDX6 CYC1 NUP50 ACER1 UCHL5 CFL1 SOD1 SPTAN1 COX4I1 FNIP2 DNASE2 UQCRB BLNK ZC3H11A STX11 SET MAP1LC3B PSENEN RPL5 GGH NFKBIZ NDFIP2 HNRNPA0 SLC71A2 EIF3CL LMAN2 YY1 RPS8 PPBP BCAP31 RPL18A BRI3 RPL27A CD53 INTS2 POLR1D NDUFS2 TLR2 ACTG1 CDA RBM5 SPG21 CERS2 HSP90AA1 GPNMB TKT NDUFA1 SMAP2 FLII JTB PGD EIF4A2 TUBB NME1 CBFB EPS15 NAAA FKBP1A GNB2 NUDC KMO SMARCA2 H3-3A PIGC SSR3 C1QB MTPN HSPA8 NMT1 UBE3A EIF4H RPS27 EIF2A FMR1 ADM HNRNPA2B1 RBM39 MFSD1 RPL31 MAN1A1 MYADM MAP2K1 GNPDA1 NDUFB4 HSPE1 MBNL1 RPS5 UGP2 AP3D1 RNF13 MAPRE1 COX7A2 C6orf120 RPA3 COPS5 DYRK1A FABP5 HINT1 AGFG1 PMPCB RPS25 CREM MYCBP2 HIF1A IL18 ROMO1 RBM15B EPB41L2 MYL6 CCT3 YBX3 MGST1 WAPL JKAMP GSTP1 ST13 FXYD6 ARGLU1 ARCN1 UQCRH HCK COX8A RPS6KA1 ARL6IP6 ARF4 NDUFB2 HNRNPU PPM1B TMEM131 PLD3 GRN ETHE1 TLN1 STAU1 ME2 DENND5A RNH1 PLAUR ATP5F1E POLR2I RPL29 RRAGB RPS11 TMEM14C RPS23 DBI RPL11 DCTN6 NCOA7 JUN VAPA EIF2AK2 FKBP3 ANXA2 SF3B1 RAB8B ISG15 PDCD6IP EEF1G MANF NSUN2 MIF CCT6A CXCL16 ZFAND5 COX6A1 DEGS1 SF3A3 IGF2R NECAP2 HNRNPAB NSFL1C HLA-E HMGN3 DMXL2 SARNP RNF10 TAGLN2 BUD31 ATP5MC3 APOE ATP5MK ATOX1 LYPLA1 WASHC5 KPNB1 ANXA11 PSMB10 RPL37A RPL9 LAMTOR1 PPP2CB PTP4A2 TCP1 JAK1 SDHB RPL8 VMP1 DYNLT3 P4HA1 EEF1B2 FMNL3 CD9 HNRNPDL COX6C EIF4B UBL5 ATXN10 OAZ2 DYNLT1 NUTF2 CS PGM1 CTSH ATP6V1B2 DNAJB9 C1QBP RPS12 TXNRD1 RGS10 FCGRT OLA1 FUCA1 CNDP2 LGMN ANXA1 IRF2BPL GAPDH UCP2 CHMP1B GNG5 SH3BGRL ALOX5AP NPC2 TBCB PSMA5 ARPC3 MNAT1 TRIP12 COTL1 EIF3L PTP4A1 DNAJA1 PSMD8 CDV3 NME2 PDCD2 DDX6 SLC25A3 PARM1 OAT CLTA MRPS18B HLA-DQB1 PSMD13 RPS27A EMILIN2 PSMD2 EMP3 RPL15 LCP1 ANKRD13A PPM1A BTG3 HSPH1 PA2G4 CLNS1A RAP1A PTPN12 IFI6 FCGR3B CAPG ATF4 GLRX3 GSPT1 MSMB RNASEH2C PTGR1 NCF1 SPCS3 PNPLA2 ARMC10 ACTN1 DARS1 HMOX1 RPL7 ETFA MOSPD2 GRB2 EIF4A3 GLUL RWDD1 NDUFAB1 IK HEXA ARHGDIB RPS26 CXCR4 ELOA RAP1B CCT5 PRDX4 PRKAR2A SERPINB1 PAN3 EMC3 PTMA VSIG4 ANXA5 ERP44 EMG1 PPP2CA CDC42SE2 PLOD3 UBE2Q1 KARS1 POR RNF181 YWHAH SRI MRPL20 BZW1 B4GALT5 RPS28 ARL1 ZFYVE21 ALCAM RABAC1 UNC93B1 CLIC1 NUCKS1 PANK3 CUTA CCT2 CCR1 PPP2R2A EIF4G1 DEK LAPTM5 GMFB EPS8 TM9SF2 HP1BP3 UBE2V2 NDUFA2 NONO IFI30 ANXA7 TBL1XR1 SLC31A1 CTSK SUSD6 PSME1 GNAS PPP1CB ABHD17A RPL30 TMED9 GDPD1 NARS1 RPS21 TMEM258 TMEM50B UBE2E1 SDF2 PLEKHO2 INPP5F ATP5F1B CNOT7 TIMP2 HSP90B1 BCLAF1 CKB FTH1 CANX FCER1G PABPC1 SNX10 SLC30A9 UTP6 PTBP3 SLCO2B1 SLC11A1 OXA1L WIPF1 PHF5A TTC5 UQCRFS1 ALDH2 TSPAN13 SEC11C MYH9 PPIA TMEM132A SF3B6 ATP2A2 CYTH1 C1QC POLR2L ACADM RIOK3 USP14 RRBP1 MYL12B TRIM5 ASXL2 RPS2 HMGB1 WDR26 RPL32 ITGB1 ACTR3 BANF1 PPIB RNF149 OSBPL9 MAFB RPS10 CD83 SSH2 PGRMC1 GMFG TGFBR2 PSMA2 HEXB ATP6V1E1 IER3 GOT2 MICOS13 TET2 RPL34 ATP5PD SNX5 RPS18 CDC5L VBP1 LEPROT COPS4 PABPN1 FAM162A EEF2 CTNNB1 NTAN1 ATP5PF SDC2 ZFP36 PHF11 SMIM15 AK2 MEA1 CFDP1 CHMP4B RAP2B PPP4R2 NDFIP1 PACSIN2 SEC62 RPL26L1 SEC14L1 TCIRG1 FBXL5 HLA-C CTSD LARP1 ERH RNASEK RBPJ IFITM3 SLC1A5 RNPS1 SSB TFRC CCL3 DDX17 LMNA CAB39 LITAF GNAI2 CAPZA1 PPP1CC SPP1 HADHB DDOST RANBP2 SELENOS SCD ATP6V1C1 SEPTIN7 SAR1A HLA-DQA1 PRMT1 RPL12 DCTN2 NPTN RAC1 METTL9 SPCS2 CALHM6 CSDE1 TMEM127 TIAL1 C11orf96 PHB1 PRNP BOLA2 YWHAB XBP1 EEF1A1 YTHDC1 UHMK1 CASP3 NDUFB11 HSPA9 RPL22L1 DAD1 SRSF5 CNBP PCBD1 RNF114 NOP53 AP1S2 PFDN4 TAP1 GBE1 GNG11 ARPC5L RNF130 ARPC4 VAV1 DNAJC8 LASP1 VIM TRIB1 TMEM167A MED1 HBP1 RAB11A SRGN WTAP GNB1 PPP4R3B RPS16 PSME2 SPART RPS20 MEMO1 PRDX1 RAB1A EIF2S3 ARLN GABARAP EIF4EBP1 NPL TNFRSF21 STAT3 PAFAH1B1 HSPA5 CGGBP1 NDUFC1 IFIT3 OSTF1 RPL36 DHRS1 UQCR11 CSN3 RPS3A SNAP23 MKNK2 XPOT PFKFB3 PSMC3 NCOA3 RAD23B RALA ANXA4 CAP1 PJA2 ERLEC1 OSER1 RAMP2 POLB TCEA1 HK1 RPL26 SFT2D1 RPS3 SSR4 NACA RNASE4 CRIP1 UTP11 SYK SLC25A24 ATP5IF1 LGALS3 LRPAP1 NDUFA12 RAB31 RAB10 SP100 RTN3 SAFB CHCHD2 MAPK1IP1L DHX9 POLR2G OAZ1 MPZL2 PLP2 NEK7 SPPL2A CLIC2 ZFP36L1 VCAM1 KIAA0930 ATP6AP1 SRSF1 TMSB10 LLPH FRG1 ATP5PB ATP6V0B PUM1 SAT1 GNS PLEKHF2 SLC25A5 HSPA13 EIF3I ARF1 STAG2 GPX4 MAT2B SH3BGRL3 ITM2B ROCK1 UBL3 RFTN1 LRP10 VDAC1 CYBB USP15 ATP5F1C HK3 LDHB GALNT1 SUCLG1 TOB1 PDHB BROX COX7B FAM32A TOMM7 RPL14 ARPC2 NCK1 RPS6 IRF1 MARCKS IDH2 EIF1B M6PR IFNGR1 LGALS1 PSMA3 DRG1 SLAMF9 TMED7 SRP72 CDK6 DYNC1I2 RPL36AL NOP10 TMT1A HIPK1 CDIPT SYPL1 CXCL5 ACSL4 EIF3E ABCA1 ARG1 GPX1 EMC6 CCT7 RPL7A FNDC3B UQCRQ RPS17 STX4 CIB1 MTCH1 BZW2 SEPHS2 TUBA1B DBNL NT5C2 SLC25A17 UBE2D3 ASAH1 RPL27 CD63 EEF1D LCP2 TRAPPC2L RPL38 RIN3 RPIA DDX3X KLHDC2 NIBAN1 SCAND1 COPS6 STK17A SEPTIN11 RPL37 BMP2K CLK1 BUD23 ACSL5 LIPA MRFAP1 SERBP1 PIAS1 TMEM256 PSAP UBXN4 MRC1 PARK7 PSMC5 UBQLN1 CDC50A NAGA TIMM8B PRDX5 TALDO1 RPL35 RPL7L1 IDE DHX36 MAP2K2 RAB6A COX6B1 CPPED1 MRPL42 CNIH4 AIMP1 MORC3 BTG1 APEX1 SERINC3 BCL6 MSMO1 PDIA3 NDUFB3 PCNA NOP58 CTR9 PPDPF GLRX SLC30A1 H2AC11 S100A11 CFP YIPF5 ECM1 ERP29 RHOA ENO1 RRAGC NMI ATP6V0C FIS1 B3GNT2 RARS1 PSMB8 ARPP19 SRP19 SPTBN1 CSF1R DLD CISD2 VAMP8 VPS29 SLC25A6 CTSL PNP PCBP2 DPY30 COPS8 ETF1 AP3S1 SELENOK TMX1 TRMT112 GGPS1 ODC1 CTSZ TRAPPC11 GGA2 ATP6V1H LHFPL2 CFLAR ERBIN SRP68 PLTP CAPNS1 SH3BP5 HNRNPR NDUFC2 TLR4 RNF146 SLC2A3 NDUFB9 EWSR1 PKM EIF3H GLB1 OSTC SLC38A1 NCOA4 CHMP5 YWHAQ MRPS6 SGK1 GHITM AKR1A1 RNF19A TAF7 CCNL1 EML4 RPL6 MLF2 EIF2S1 ATP6V1D COX7A2L LFNG PCNP EIF3G UPP1 P4HB MARCHF7 PPT1 AIF1 RPL10A TMEM205 PEDS1 PF4 AOAH RBMS1 ZFAND6 MORF4L2 GLO1 KPNA2 SLC66A3 ZNF207 APP C3 LDHA CEBPB DUSP1 CDC42 CDC26 CORO1A BRD4 HDAC1 EIF5 SRRM1 SCIN PIK3AP1 NDUFA9 MICOS10 TMEM50A UBB SNW1 RPL23 DPM1 COPE PSMC4 RASSF1 PRR13 SNRPD1 CNOT1 ATP6V0E1 DDX18 STAT1 IL1B AP2B1 ACSL1 SH3GLB1 WASHC3 SEPTIN5 CHIC2 IL1A TAB2 UBA2 NUFIP2 EIF3M LIMS1 TSPAN31 CCDC47 NDUFS3 NPM1 AFF4 CCL5 PON2 PDIA4 TOP1 KRTCAP2 SERINC5 PSMA4 HNRNPH1 HSPA1A ARL4A TRIAP1 CCDC59 SNX6 MAX VPS4B NDUFA8 RAB18 DNAJB1 PDHA1 MAGT1 DUSP11 ELOVL5 ACTR10 JAG1 MAP7D1 ATG3 MRPS18A IL18BP ERAP1 CTSB ADD3 SS18L2 FABP3 LY96 MCL1 BUB3 ACAT1 TSPO TMBIM6 PRKAR1A DRAM1 BIRC2 TXNDC11 MAP4K4 SMARCA4 HMGN1 ATP6V1F PPP2R2C FZD4 AP1B1 RAB22A FTL SON YBX1 ECI2 ECHS1 TXNDC17 REPS1 H2AZ1 SEC31A TMEM223 PCMT1 GNG10 PRPS1 MED10 XRN2 LAMTOR5 SLC31A2 GNPTAB LAMP1 STOM HK2 PUM2 SRSF3 SNRPD3 PLIN2 S100A9 SEC61A1 SUB1 CHMP2A HSPA2 MX1 ARRB2 TWF1 SRSF6 LGALS9 SPCS1 ACAA1 ISOC1 UBR4 BHLHE40 NR1H3 BLOC1S2 HLA-B HSP90AB1 SSBP1 COXFA4 PGK1 HLA-DRA TIMM23 UFM1 NDUFS5 ATP6AP2 TPI1 PLEK CCNI PPA1 FH UBE2N RPL3 MPC2 PSMD6 CRTAP METAP2 RPLP1 FLNA SSR2 TSG101 FAU C1QA KLF10 ICAM1 SAP18 SHISA5 GLA NDUFB10 TGFBR1 OSBPL11 CHPT1 EPCAM UBE2V1 BLVRB DHX15 ACP1 TNFAIP3 PPARG PELI1 REEP5 YME1L1 SRSF10 FAM120A RPL19 BCCIP PRELID1 POLR2E TYROBP CMAS UGCG TXNL1 GYG1 PTPN2 YWHAZ NDUFB8 B4GALT1 SPTLC1 MATR3 RPS19 SDAD1 RBM47 HNRNPF COX7C SDF4 GINM1 PPIL3 LSM4 CACYBP ARL6IP5 CORO1C HIGD1A EIF3F CASP4 CTSS TOLLIP MRPL30 ARHGAP30 MTSS1 ALKBH6 BNIP3L HPRT1 RHOB CALU TMEM9B TMCO1 AGA TPT1 PSMD1 YKT6 RPL13A BRK1 RER1 PRDX2 YTHDF3 UBE2D2 TACC1 PSMB1 SMDT1 EIF3K CLTC ALDH9A1 TMED10 BTF3 PICALM LAP3 PEBP1 GDI2 CCT8 OPTN CD86 MRPS10 ELOB MRPL17 RPL35A CELF1 RPL39 RBM8A CDKN1A RNF39 CCPG1 HIGD2A LPGAT1 CD163 ARHGAP18 PSMA6 HSBP1 DDX39A AP3M1 CSTB HNRNPA1 AHNAK GSR PAPOLA UQCR10 SCAMP2 XPO1 THOC7 PHYH RPL21 UBXN1 DYNC1LI2 CD24 AARS1 NUDT21 PSMB2 WAC ATP5MG PPP1R12A NR2E1 HLA-A NFIL3 RPS24 ATP1B1 ENPP1 RETSAT NUDT4 RPL17 ITGB2 LTA4H COX5A HNRNPK VAT1 MDH1 TCF7L2 RPS13 HNRNPH3 ZMYND8 RPL22 MORF4L1 ZNF706 PLXNC1 CXCL8 SYNGR2 SNX9 NAXD HIPK3 PDIA6 PLEKHB2 MACROH2A1 RHOC TMA7 FXYD5 COX17 RPL18 TPM4 PSMB4 UCHL3 SRP14 SRSF11 ITM2C CST3 PSMD7 OGT CD81 TXN FLOT1 NFE2L2 OAS1 WBP2NL MED13 HLA-DRB1 GTF2E2 PDXK EIF3D PSMD12 CCL8 CYRIB SNRPC TOMM20 UBE2B RACK1 HNRNPUL1 ZMYND11 ANO6 PSMC6 PTGES3 HSPD1 MKI67 IER5 TMEM33 ARL8B MGST3 IL2RG GORASP2 KDELR2 NOL7 CELF2 NFKBIA STX7 CLN5 CCL4 PNPO PSMC2 NSA2 S100A6 SARAF CEBPD SELENOP NQO1 PFDN2 TRAM1 PYGL RAB14 EPB41L3 TBC1D20 ARPC1B SERF2 EPAS1 TMED4 SRXN1 MESD MAP3K1 SAR1B ITIH5 CCT4 HLA-DOA CD164 TRAPPC3 CCNG1 CAPRIN1 S100A10 ESD SRPRA SPI1 PRPS2 TERF2IP ACLY CAPN2 SNRPD2 GLIPR1 NDUFA13 HLA-DMB CD74 PRRC2C ATP5MF UBA52 RPSA PSMC1 GLUD1 FCN2 NDUFB1 PDCD10 RPN2 FCF1 H2BC21 PSMB6 NAA20 COPS9 RBBP4 CAT SAMD9 PARP12 RAN MAPK1 UQCRC1 ATP6V1A ADH5 CD47 SOD2 UBE2I RPL23A PPP2R1B RPL13 RPS14 RPS15 AP2M1 ENY2 HADH RNASET2 CDC42SE1 SNX2 TNIP1 CRKL SRSF2 GLIPR2 RPS7 CALM1 CSE1L B2M GRPEL1 RBBP7 MED22 ARF6 LAMP2 CCL24 NAP1L1 PITPNB WBP1L UBA1 PSMD4 SQOR CCL2 RPL28 ISCU PSMD14 HNRNPC FBL COPB1 SMPDL3A ORMDL2 FYN VASP POMP PTS POLR2F CD151 DYNLRB1 CXCL2 EIF6 EZR SDCBP

Column: 1471-2164-14-220-S2.xls-Probes_in_global_response-B_Probes_significantly_involved_in_global_immune_response_mapped_to_Iowa_Porcine_Assembly
Caption: custom cDNA assemblies [38] to match elements across arrays. Of the 1464 (Additional file **2**)  Additional file 2: Table S2Probes used in global immune response : A. Probes used in global immune response and their corresponding p-values from Pointillist output. B. Probes significantly involved in global immune response mapped to Iowa Porcine Assembly. C. Probes significantly involved in global immune response mapped into Ingenuity pathways Analysis (IPA)   Click here for file
Genes (626): ICAM1 MANF FRYL FCGR3B CTSH IER5 CCPG1 RPL30 GDI2 RPS18 ADD3 PSMD1 USP7 ZFAND6 CD47 LASP1 MTPN AIF1 CHMP4B RNASE4 SRPRA LEPROT AK2 RPL12 MCL1 HP1BP3 ALKBH5 HPRT1 NTAN1 SEC31A RHOB VASP PELI1 YWHAQ SRSF2 STAT1 GNAI2 PSMB2 ATP6AP1 PPP4R3B RER1 SLC25A6 EIF4A3 TXN SRRT KRTCAP2 TAF10 PABPC1 UBB ARCN1 HIPK3 RPL13A LAMTOR5 ISCU SELENOK WIPF1 PSMA4 SDC2 RWDD1 IFI30 VAT1 UBE2E1 POLB EMG1 HNRNPUL1 ENO1 MARCKS XPO1 PKM RPL10 ATP5MC1 S100A11 RPL7A SNW1 MAP1LC3B PTGR1 ERBIN RPS4X ERH FH RPL36AL PHF5A MYCBP2 RPL6 FN1 JAK1 YBX1 SEC61A1 DNAJA1 CAT ARPC1B GHITM IRF1 NOL7 BTG1 AP3D1 EIF3M METTL9 RPS28 EZR TOMM20 NREP DUSP1 H3-3A ANXA2 RBBP4 CSE1L CHMP5 SF3B1 COPS4 RPL3 PGRMC1 APP TIMM23 CD74 DNAJC8 DGCR2 RPS9 RBM8A LPGAT1 PPP2CA EIF3E GBP1 ITM2C ZMYND8 HIF1A RPL18 GPX1 RPL26L1 RBM5 UBXN1 USP10 RAB8B CD164 DBI CHPT1 CELF2 UPP1 HSPA5 HSP90B1 EIF2A CSNK2B RAN RPS20 STAT3 FOXP1 HIGD2A SH3BGRL3 MDH1 SERF2 DYNC1LI2 SH3BP5 NDUFB9 ISCA1 PCBP2 ATP5MF EMP3 PLXNC1 CDC42 LDHA SH3GLB1 CEBPB RPS15 ERP44 HNRNPAB S100A6 ARPC5L APOE ITGB1 PTPN12 MACROH2A1 PRDX6 RBM39 RPL10A MYL6 PIAS1 UBE2D2 MAX UBE2I CTSB ANP32B EIF4H SELENOS GPX4 LAP3 NDUFAB1 GRPEL1 NFKBIA ITGB2 DEGS1 UBE2Q1 DAD1 ATP5PF DRAM1 PSMC5 ITM2B PYGL MKNK2 YY1 ACSL4 HMOX1 PRDX4 NACA H2AZ1 SNRPC LGALS1 ACLY RAP2B SUCLG1 PSMB4 FBL ACADM TACC1 P4HB PDHA1 DDX18 NR2E1 PSME1 FCER1G SDHA ZFP36 IDH2 HNRNPD TLN1 HNRNPK CCN1 IL2RG RPS10 TMSB10 ATP5F1C SLC2A3 HSP90AB1 PTMA FGL2 CCT8 CTSZ PAPOLA EIF6 SOD1 COX4I1 HNRNPR GMFB RRAGC GNS CRIP1 SDCBP SAFB ANKRD13A COX7A2 SOD2 CCNG1 CNIH4 COPS6 ATP6V1E1 RPS6 SYNGR2 LAPTM5 UQCR10 TUBA1B ATP6V1C1 CD9 DHX36 UTP6 MTF2 SELENOP C1QA UBA52 PDIA3 SDHB ESD YWHAZ RACK1 CD81 PPP2R1B GLRX CAPN2 BCLAF1 MGST3 ATP5F1A CLTA TSPAN31 PDIA6 CLU PTBP3 LAMP1 ACTR3 IFIT3 UBA1 KARS1 LTA4H SQOR CTSD RNF10 DDX6 FIS1 NDUFC1 RPSA PCMT1 EPAS1 STK17A VDAC1 MX1 HSBP1 GAPDH TKT HEXB TPM4 GLO1 GSR PSMA5 PSMC6 LGALS3 VMP1 RPS12 EEF1A1 FMR1 SAMD9 SEPHS2 PSMD11 S100A9 HBB SSH2 HNRNPH1 CALD1 HNRNPU CPT1A NDUFS2 SLC1A5 LMAN2 PPP1CB RPL19 PABPN1 TMBIM6 ATOX1 RAP1A TRAM1 ATP1B1 EIF4B RPL29 NCF1 NDUFB10 RAB18 PSMC1 HNRNPF CDV3 NME2 CAPZA1 DYNLRB1 IFNGR1 RPS16 MAT2B RPL11 ATXN10 ATP5F1B RPS26 ECHS1 TMEM50B HSPD1 TSPO C1QBP RPS3A UGP2 TBL1XR1 AHNAK COXFA4 POLR2G COL1A2 RPL5 TPT1 CLTC NUCKS1 OAZ1 SNX2 MIF FAU RABAC1 YTHDF3 TPI1 GABARAP PSAP PPIB XRN2 NDUFB4 LDHB RAC1 CNOT7 PGD CYRIB MAF RAB31 BRD2 MRPS6 RPL35 COX6B1 CSNK1G2 ERP29 ROMO1 ASXL2 CCT7 CS TYROBP ODC1 EIF4G1 ATP5F1E CD53 MGP RPL32 CAPNS1 AP2M1 DYNLT1 PRDX5 HSPH1 SAR1B ARGLU1 PPP1CC SLC40A1 PSMB1 GNAS ARPC3 MORF4L1 NUFIP2 ATP5IF1 CFDP1 NPC2 ANKS3 PRKAR1A DYRK1A ARPC2 IK IFI6 ARL4A PGK1 SDF4 TRIP12 PPP1R12A PSME2 MAN1A1 PRRC2C PPP2CB ANXA1 C1R CYFIP1 HADHB COPS9 CCT5 SARAF GBE1 NOP53 SELENON CGGBP1 PUM2 IRF2BP2 VCAM1 RPS3 HADH PARK7 SAP18 PDLIM1 GOT2 RPL35A COX7C SSB RAB11A PITPNB EIF5 PSMD4 IGFBP7 RPL17 KLHDC2 ACTG1 RNF114 RPS7 IFITM3 CBFB DDOST PRDX2 WBP11 LYZ LSM4 NAXD CYBB PSMA6 SAT1 CIB1 OSTF1 FBXL5 ELOVL5 SEPTIN11 EIF4A2 MED13 TIMP2 HMGB1 CD24 MPC2 PDCD10 EIF3F EIF3K BRD4 MTSS1 AP3S1 OGT GNB1 ZC3H11A USP14 DDX17 RANBP2 FTH1 HEXA TBL1X EEF2 TUBB EIF3I MRPL20 ARF6 SNX6 SELENOF PSMC3 MRFAP1 MFSD1 CKB IDE PSMD6 PSMB8 RPL14 PAFAH1B1 AKR1A1 CXCL16 NUDT21 CCNI PPDPF OLA1 RPL7 EPCAM PPP2R5A DEK LARP1 RPL27 AIMP1 FCN2 RNASEK SPCS1 ATP6V0B MAPRE1 IGF2R CNOT1 RNPS1 SERPING1 ATF4 UGCG HK1 XPOT SRSF11 RBMS1 C3 CD163 ATP6V1A PA2G4 M6PR RPN2 LRP10 EIF3L HSP90AA1 ZFAND5 ATP5MG APOA1 NDUFA13 ZMYND11 SGK1 LIPA STAU1 PSMD2 GRN SERPINB1 SRSF1 RPL22 SEC62 UBE2V1 ACTA2 MGST1 CDC42SE1 EEF1G BNIP3L C1QC EIF3CL CXCR4 GLUD1 RPS24 RPL26 CORO1A YWHAB HSPE1 IMPDH2 CSF1R NONO WDR26 LMNA NDFIP1 BZW1 RNF19A ALDH2 UQCRB CERS2 RNF13 CHMP2A SEC11A RIOK3 SRSF6 EIF1B NSUN2 NPTN QDPR COPB1 RAP1B PSMB6 NHERF1 ISG15 SEC14L1 NDUFB8 STAG2 RPL23 COX6C CSTB RHOA FTL GNG5 COX6A1
